Gene lists read by software from the paper's tables and supplementary files (Rummagene). Names were converted to human gene symbols, whatever the organism studied; row order is not kept.

Genes (9): CDH11 SNAI1 TSPAN13 CRB3 SPARC EPCAM KAT5 CXCR4 OCLN
Column: 12885_2016_2683_MOESM1_ESM.xls-FIG_5C-Unnamed_0

Genes (10): OCLN TSPAN13 SNAI1 CRB3 CD44 CXCR4 CDH11 EPCAM KAT5 SPARC
Column: 12885_2016_2683_MOESM1_ESM.xls-FIG_5C-Unnamed_6

Paper: PMC5006536
